Paper: PMC12532193
Source: Rummagene, which extracts columns of genes from supplementary tables. Genes are given as human symbols even where the study used another organism, and not in the table's order.

Column: ja5c11898_si_001.pdf-5-Table_S3_Blind_docking_for_fragments_F1-F9
Genes (7): F5, F7, ATP5PF, F2, F3, F9, F8
